Paper: PMC10575978
Source: Rummagene, which extracts columns of genes from supplementary tables. Genes are given as human symbols even where the study used another organism, and not in the table's order.

Column: 41467_2023_42096_MOESM12_ESM.xlsx-Fig_4-Unnamed_23
Caption: Source data
Genes (11): HK1, PFKFB4, PIGQ, PFKL, PFKFB2, PFKFB3, LDHB, HK3, PFKM, PFKP, HK2

Column: 41467_2023_42096_MOESM12_ESM.xlsx-Fig_5-Unnamed_12
Caption: Source data
Genes (9): PFKFB2, PFKM, PFKFB3, PFKL, HK3, PFKFB4, HK2, PFKP, HK1

Column: 41467_2023_42096_MOESM12_ESM.xlsx-Fig_6-Unnamed_18
Caption: Source data
Genes (9): MDH1, OGDH, DLD, PDHA1, ACO1, IDH2, SUCLG2, IDH1, FH
